Gene lists read by software from the paper's tables and supplementary files (Rummagene). Names were converted to human gene symbols, whatever the organism studied; row order is not kept.

Genes (18): ARL3, DIABLO, MAPKAP1, MTM1, MTMR1, MTMR14, NFKBIB, PDE6D, PLCB3, PLCD3, RAB10, RAB3IP, RICTOR, ROCK2, TBK1, TRAF3, XIAP, YWHAZ
Column: 12672_2024_Article_881.nxml-Table_1-Genes

Paper: PMC10837395
